Paper: PMC10034127 (part 13 of 19)
Gene lists read by software from the paper's tables and supplementary files (Rummagene). Names were converted to human gene symbols, whatever the organism studied; row order is not kept.

Column: mmc8.xlsx-Sheet1-Unnamed_1
Caption: 618 transcripts indicating distinct P4-miRNA transcriptomic signatures. Complete details of transcripts are provided in **Table S7**  Table S7. Venn diagram analysis of P4-regualted mRNA and predicted miRNA targets, related to Figure 6Venn diagram analysis of list of transcripts that are common or unique to P4-modified mRNAs determined by RNA sequencing that were altered in Ishikawa cells treated with P4 for 24 h (n = 3 biological replicates) or are predicted targets of three stem lineage. miRNAs that are also altered by P4 treatment of endometrial epithelial cells
Genes (427): ABCF3, ACAP2, ACVR2A, ACVR2B, ADAM9, ADAMTS1, AFAP1, AFF4, AGO1, AGO4, AGPAT2, AGPS, AKAP12, AKR7A2, ALDH1A2, ALG10, ALG14, ANKFY1, ANKRD10, ANKRD27, ANKRD33B, ANO6, APBB3, ARFGEF1, ARHGAP5, ARK2C, ARL4C, ARSB, ATP11A, ATP1B3, ATP5MC3, ATP7B, ATXN1, B4GALT6, BAG2, BCL7C, BDP1, BLTP3A, BMAL2, BRIP1, BRIX1, BRWD1, BTBD3, BTD, C1orf21, C1orf52, C6orf132, C6orf89, CALM1, CASK, CBS, CBX5, CCDC71L, CCDC80, CCDC85C, CCNT1, CCSER2, CD55, CDC42BPA, CDC42EP4, CDCA2, CDH1, CDH6, CDKN2AIP, CDS2, CDYL2, CERCAM, CERS6, CFL2, CHFR, CHRM3, CHST14, CHST3, CLCN5, CLMN, CLPB, CNBP, CNNM3, COX19, COX20, CREB5, CREG1, CRTC3, CSNK1G3, CSNK2A1, CTBS, CTSC, CYP2U1, DAAM2, DBNL, DCP2, DCTN5, DGCR2, DHX36, DIAPH2, DNAJC10, DNMT3A, DOCK11, DOCK3, DR1, DUSP18, EDEM1, EDEM3, EGFR, EHD4, EIF2AK2, ELOVL6, EMC1, ENTPD1, EPB41, EPB41L1, EPB41L4B, ERN1, ESCO1, ETNK1, ETV5, FAM241A, FBN1, FBXL20, FGD6, FGF2, FITM2, FLRT3, FMN1, FOSL2, FOXO3, FOXP1, FRRS1L, FXN, FZD3, G3BP1, GAPVD1, GARRE1, GDAP2, GGA2, GNB1L, GPC6, GREB1, GRIA2, GRIN2B, GRK3, GSKIP, GUCY1A2, HAS2, HAT1, HBS1L, HCN4, HDAC2, HDLBP, HELZ, HEXA, HEYL, HIF1AN, HIPK1, ICA1L, IFNAR1, IGFBP5, IL17RA, ILRUN, IQCE, IRF6, ITGB1BP1, KBTBD11, KIAA1549, KIAA1958, KIF24, KIF27, KLHL24, KRABD4, KSR2, LAMA4, LATS1, LDLRAD4, LGI2, LIFR, LIG3, LONRF2, LPCAT1, LRIG2, LRRC59, LUC7L3, MACC1, MAP2K1, MAP3K2, MAP3K20, MAP7, MAPK1IP1L, MARK1, MCFD2, MCM10, MCM6, MDM4, MEAF6, MECP2, MED13, MEIS1, MELK, MEX3A, MICAL3, MKKS, MMP16, MPPED2, MR1, MRGBP, MRNIP, MRPS10, MRPS23, MRPS25, MSANTD4, MTDH, MTMR6, MTMR9, MTO1, MUC20, MXI1, MYO5B, MYO9A, MYORG, NAMPT, NARS1, NCKAP1, NEK6, NEMP2, NETO2, NF2, NKD1, NLGN1, NOTCH2, NPFFR1, NR4A3, NSD3, NSL1, NTPCR, NUDT4, NUP62, OCIAD2, OIP5, ONECUT2, OSBPL2, P2RY2, PAPOLG, PAQR5, PARD3B, PARD6B, PAWR, PBRM1, PBX1, PCDH11X, PDE11A, PDE4D, PDE4DIP, PDK1, PELI1, PELI2, PGPEP1, PHC3, PHLDA3, PIK3C2B, PIP4P2, PKIA, PLD1, PLEKHA3, PLEKHG4B, PLEKHM3, PLXDC2, PMVK, POGK, POLR2M, POMT2, PPFIA1, PPIL2, PPM1B, PPM1L, PPP1R12B, PPP2R1B, PRMT7, PROSER2, PRR15L, PRRC1, PSME3, PTAR1, PTCHD1, PTDSS2, PTEN, PTPN14, PYGO1, QKI, RAB11FIP5, RAB18, RAB3B, RAB3GAP1, RAB3IP, RAB6B, RAD18, RAD52, RAD54L2, RASSF6, RC3H2, REEP3, RESF1, RGS3, RHOBTB1, RHOT1, RIC8B, RIMKLA, RIPK2, RLIM, RMND5A, RNF150, RNF24, RNF41, RPAP2, RPL12, RRN3, RRP36, SAMD4A, SAMD5, SART3, SCAI, SCMH1, SCO1, SCOC, SEL1L, SELENON, SEMA3C, SETD7, SFT2D2, SH3KBP1, SH3TC2, SHISA5, SIPA1L1, SKA3, SKIC3, SLC25A46, SLC36A1, SLC43A2, SLC47A1, SLC9A7, SMAD2, SMAD9, SMC2, SNRPD3, SNX2, SPTLC2, SRI, STC2, STRN, STRN3, STS, SUCLG2, SUGT1, SZRD1, TAF1D, TAPT1, TASOR2, TAX1BP1, TCEANC2, TEAD3, THBS1, THSD4, TLE3, TLK1, TMED10, TMEM106B, TMEM135, TMEM201, TMEM268, TMEM39A, TMEM59, TOR1AIP2, TPGS2, TRDMT1, TRIM2, TRIM25, TRIM44, TSKU, TSLIG2, TSPAN14, TTC28, UBA6, UBE2D3, UBE2L3, UBE4A, UMPS, UNC119B, UQCC1, USP46, VASP, VPS26C, VPS41, VWDE, WASF2, WDFY2, WDR5B, WDR77, XKR4, XRCC5, XRN1, YIPF6, YY1, ZBTB20, ZBTB21, ZBTB8B, ZC3H6, ZDHHC17, ZDHHC3, ZFAND3, ZFP28, ZMAT3, ZMIZ2, ZNF100, ZNF189, ZNF273, ZNF277, ZNF383, ZNF426, ZNF442, ZNF527, ZNF585A, ZNF585B, ZNF621, ZNF623, ZNF678, ZNF681, ZNF708, ZNF736, ZNF81

Column: mmc8.xlsx-Sheet1-Unnamed_2
Genes (428): ABCF3, ACAP2, ACVR2A, ACVR2B, ADAM9, ADAMTS1, AFAP1, AFF4, AGO1, AGO4, AGPAT2, AGPS, AKAP12, AKR7A2, ALDH1A2, ALG10, ALG14, ANKFY1, ANKRD10, ANKRD27, ANKRD33B, ANO6, APBB3, ARFGEF1, ARHGAP5, ARK2C, ARL4C, ARSB, ATP11A, ATP1B3, ATP5MC3, ATP7B, ATXN1, B4GALT6, BAG2, BCL7C, BDP1, BLTP3A, BMAL2, BRIP1, BRIX1, BRWD1, BTBD3, BTD, C1orf21, C1orf52, C6orf132, C6orf89, CALM1, CASK, CBS, CBX5, CCDC71L, CCDC80, CCDC85C, CCNT1, CCSER2, CD55, CDC42BPA, CDC42EP4, CDCA2, CDH1, CDH6, CDKN2AIP, CDS2, CDYL2, CERCAM, CERS6, CFL2, CHFR, CHRM3, CHST14, CHST3, CLCN5, CLMN, CLPB, CNBP, CNNM3, COX19, COX20, CREB5, CREG1, CRTC3, CSNK1G3, CSNK2A1, CTBS, CTSC, CYP2U1, DAAM2, DBNL, DCP2, DCTN5, DGCR2, DHX36, DIAPH2, DNAJC10, DNMT3A, DOCK11, DOCK3, DR1, DUSP18, EDEM1, EDEM3, EGFR, EHD4, EIF2AK2, ELOVL6, EMC1, ENTPD1, EPB41, EPB41L1, EPB41L4B, ERN1, ESCO1, ETNK1, ETV5, FAM241A, FBN1, FBXL20, FGD6, FGF2, FITM2, FLRT3, FMN1, FOSL2, FOXO3, FOXP1, FRRS1L, FXN, FZD3, G3BP1, GAPVD1, GARRE1, GDAP2, GGA2, GNB1L, GPC6, GREB1, GRIA2, GRIN2B, GRK3, GSKIP, GUCY1A2, HAS2, HAT1, HBS1L, HCN4, HDAC2, HDLBP, HELZ, HEXA, HEYL, HIF1AN, HIPK1, ICA1L, IFNAR1, IGFBP5, IL17RA, ILRUN, IQCE, IRF6, ITGB1BP1, KBTBD11, KIAA1549, KIAA1958, KIF24, KIF27, KLHL24, KRABD4, KSR2, LAMA4, LATS1, LDLRAD4, LGI2, LIFR, LIG3, LONRF2, LPCAT1, LRIG2, LRRC59, LUC7L3, MACC1, MAP2K1, MAP3K2, MAP3K20, MAP7, MAPK1IP1L, MARK1, MCFD2, MCM10, MCM6, MDM4, MEAF6, MECP2, MED13, MEIS1, MELK, MEX3A, MICAL3, MKKS, MMP16, MPPED2, MR1, MRGBP, MRNIP, MRPS10, MRPS23, MRPS25, MSANTD4, MTDH, MTMR6, MTMR9, MTO1, MUC20, MXI1, MYO5B, MYO9A, MYORG, NAMPT, NARS1, NCKAP1, NEK6, NEMP2, NETO2, NF2, NKD1, NLGN1, NOTCH2, NPFFR1, NR4A3, NSD3, NSL1, NTPCR, NUDT4, NUP62, OCIAD2, OIP5, ONECUT2, OSBPL2, P2RY2, PAPOLG, PAQR5, PARD3B, PARD6B, PAWR, PBRM1, PBX1, PCDH11X, PDE11A, PDE4D, PDE4DIP, PDK1, PELI1, PELI2, PGPEP1, PHC3, PHLDA3, PIK3C2B, PIP4P2, PKIA, PLD1, PLEKHA3, PLEKHG4B, PLEKHM3, PLXDC2, PMVK, POGK, POLR2M, POMT2, PPFIA1, PPIL2, PPM1B, PPM1L, PPP1R12B, PPP2R1B, PRMT7, PROSER2, PRR15L, PRRC1, PSME3, PTAR1, PTCHD1, PTDSS2, PTEN, PTPN14, PYGO1, QKI, RAB11FIP5, RAB18, RAB3B, RAB3GAP1, RAB3IP, RAB6B, RAD18, RAD52, RAD54L2, RASSF6, RC3H2, REEP3, RESF1, RGS3, RHOBTB1, RHOT1, RIC8B, RIMKLA, RIPK2, RLIM, RMND5A, RNF150, RNF24, RNF41, RPAP2, RPL12, RRN3, RRP36, SAMD4A, SAMD5, SART3, SCAI, SCMH1, SCO1, SCOC, SEL1L, SELENON, SEMA3C, SETD7, SFT2D2, SH3KBP1, SH3TC2, SHISA5, SIPA1L1, SKA3, SKIC3, SLC25A46, SLC36A1, SLC43A2, SLC47A1, SLC9A7, SMAD2, SMAD9, SMC2, SNRPD3, SNX2, SOD2, SPTLC2, SRI, STC2, STRN, STRN3, STS, SUCLG2, SUGT1, SZRD1, TAF1D, TAPT1, TASOR2, TAX1BP1, TCEANC2, TEAD3, THBS1, THSD4, TLE3, TLK1, TMED10, TMEM106B, TMEM135, TMEM201, TMEM268, TMEM39A, TMEM59, TOR1AIP2, TPGS2, TRDMT1, TRIM2, TRIM25, TRIM44, TSKU, TSLIG2, TSPAN14, TTC28, UBA6, UBE2D3, UBE2L3, UBE4A, UMPS, UNC119B, UQCC1, USP46, VASP, VPS26C, VPS41, VWDE, WASF2, WDFY2, WDR5B, WDR77, XKR4, XRCC5, XRN1, YIPF6, YY1, ZBTB20, ZBTB21, ZBTB8B, ZC3H6, ZDHHC17, ZDHHC3, ZFAND3, ZFP28, ZMAT3, ZMIZ2, ZNF100, ZNF189, ZNF273, ZNF277, ZNF383, ZNF426, ZNF442, ZNF527, ZNF585A, ZNF585B, ZNF621, ZNF623, ZNF678, ZNF681, ZNF708, ZNF736, ZNF81

Column: mmc8.xlsx-Sheet1-Unnamed_5
Genes (540): AAK1, ABCB9, ABHD4, ABLIM1, ABRACL, ACYP1, ADAM19, ADGRF1, ADGRL1, ADISSP, ADORA1, AEN, AGBL5, AGPAT1, AHNAK, AIFM1, ALDH1B1, ALG10, ALG11, AMN, ANKRD44, ANXA2, AP1G1, APOOL, ARHGAP27, ARHGEF2, ARHGEF37, ARID5B, ARIH2, ARSG, ASPH, ASPRV1, ASPSCR1, ATAD2B, ATF7IP2, ATG14, ATL1, ATOX1, ATP11B, ATP2A3, ATP8A1, ATXN7L3, B2M, B4GALNT1, BCL9L, BEND3, BHLHA15, BLTP2, BPTF, BRWD1, BTG2, C11orf24, C11orf68, C17orf107, C1orf226, C21orf58, C22orf39, CACNB1, CAPN15, CAPN2, CAPN6, CARS1, CASK, CBFA2T2, CBX2, CBX4, CCDC32, CCDC57, CCDC88C, CCDC93, CCDC9B, CCNF, CCNL2, CD276, CD44, CDC42BPB, CDCA3, CDCA7L, CDK15, CDK2AP2, CEBPA, CEP164, CFAP36, CFAP47, CFAP54, CHCHD4, CHD2, CHMP1A, CHST10, CHST12, CHST6, CIAO2A, CIAO3, CLASP2, CLIC6, CMTM4, CNOT9, COA3, COL8A2, COPS6, CROCC, CRYL1, CSK, CSNK2A1, CSNK2A2, CTAGE1, CTNNA1, CTPS2, CYB561A3, CYP4F11, DAB2IP, DAPK3, DBNDD1, DCAF5, DCUN1D3, DDA1, DDIT4, DDX11, DDX39B, DENND11, DENND2D, DHDDS, DHX9, DLGAP4, DLX2, DNALI1, DOK6, DST, DUSP18, DUSP8, DVL3, DYM, DYNC1LI2, DYNLL1, E2F2, E2F3, EEF1A2, EEIG1, EIF4H, ELAC2, ELMOD2, ELOVL2, ELOVL7, ELP3, EML6, ENDOD1, ENSA, EPHB2, EPS8, ERFE, ERRFI1, ESRRB, EVI5L, EXTL3, FADS2, FAM110C, FANCC, FANCE, FASN, FAT1, FBXO27, FBXW7, FGF19, FGFR2, FKBP11, FN1, FOXM1, FOXRED1, GAB2, GALNT10, GATD1, GDA, GEMIN4, GGA2, GGA3, GGPS1, GHDC, GID4, GLDC, GLMP, GLRX2, GMPPB, GNPDA1, GNS, GOLIM4, GOLPH3L, GPANK1, GPN2, GPR107, GPR137, GPR153, GPR162, GPR176, GPRASP1, GREB1, GRM4, GVQW3, H3C12, H6PD, HAL, HCN2, HDAC1, HDAC3, HDAC5, HDAC8, HDGF, HEATR5B, HES6, HID1, HINT3, HLCS, HMGN1, HMGXB3, HMOX1, HMOX2, HNRNPUL1, HNRNPUL2, HOOK2, HOXA6, HOXA7, HPS5, HS6ST1, HSBP1, HTRA3, IFIT1, IFNLR1, IGFBP4, ILF3, INF2, INTS14, INTS15, IQSEC3, ITGA10, ITGA3, ITGA7, ITPKB, ITPR3, JPT2, KANK4, KAT8, KCNC2, KCNK5, KCNQ4, KDM5C, KIAA0930, KPNA5, KREMEN2, KRT19, KRT7, LAMP2, LARP6, LCP1, LGALSL, LMNA, LONP1, LPCAT3, LPIN2, LRP10, LRP3, LUC7L2, LYPD6, LYPD6B, MAGEE1, MAP3K21, MAPK4, MAPRE1, MARCHF6, MARF1, MARVELD1, MATCAP1, MAU2, MAX, MBOAT7, MDM2, MEF2D, MELTF, MERTK, METRNL, MFAP1, MFGE8, MGAT1, MICAL3, MICALL1, MICOS10, MINK1, MMP15, MNT, MOGS, MOSPD2, MRPS25, MRTO4, MSI2, MST1, MTG1, MTRR, MYC, MYCBP, MYOF, MZF1, NACC2, NBEAL2, NCKAP5L, NCS1, NDUFA11, NDUFS5, NEK11, NFATC4, NFX1, NFXL1, NGDN, NHSL3, NQO1, NRDC, NRM, NSUN7, NT5DC3, NTPCR, OSBP, P2RX4, PA2G4, PABPC1L, PABPN1, PACSIN1, PAK1IP1, PAQR4, PCNT, PCSK5, PDE4DIP, PGGHG, PGM3, PHETA1, PIN1, PITPNM3, PJA2, PKP2, PKP3, PLA2G15, PLA2G6, PLD1, PLXNB1, PMM2, POGK, POLE3, POLL, POLR1A, POLR2E, PPARGC1A, PPFIA4, PPIA, PPP1R10, PPP1R12A, PPP1R18, PRDX2, PRIMA1, PRKCI, PRMT3, PROCA1, PRORP, PRPF31, PRR5L, PRSS23, PRTG, PRX, PSAP, PSMD11, PTPA, PTPRJ, PTTG1IP, PWWP3A, PYM1, RAB35, RAB3GAP1, RAC3, RALGAPA1, RANBP1, RAPGEF3, RAPGEFL1, RBM41, RBMX, RCC2, RCL1, RCOR3, RD3, REEP1, REEP5, REPS1, RFLNB, RIC8A, RLF, RNF13, RNF149, RNF157, RNF19B, RNFT2, RPL18, RPS15A, RPS18, RPS19, RPS27A, RPS6KA2, RPS6KC1, RRP7A, RTF2, RTN3, RUFY3, S1PR3, SBK1, SCAF8, SCARF1, SCNN1A, SCRN1, SDR39U1, SEC24C, SEL1L, SEM1, SEMA3G, SEMA4G, SEPTIN8, SEPTIN9, SESN2, SFXN3, SHC2, SHMT1, SHPRH, SLC19A1, SLC25A20, SLC25A23, SLC25A25, SLC25A44, SLC26A11, SLC2A1, SLC35B4, SLC38A1, SLC44A2, SLC45A3, SLC46A3, SLC7A1, SLC7A8, SLC9A5, SLX4, SMARCB1, SMC1A, SMG9, SMIM7, SNN, SNRPD3, SNRPE, SNX22, SOX6, SPATA6L, SPECC1L, SQSTM1, SRGAP3, SRRD, STAC, STARD4, STK16, STMN3, STRIP1, SUOX, SUV39H1, SUV39H2, SYK, TAF1L, TARS1, TBC1D16, TBC1D5, TCOF1, THEM4, THEM6, THY1, TIPARP, TKFC, TMEM109, TMEM141, TMEM164, TMEM209, TMEM214, TMEM218, TMEM25, TMEM260, TMEM98, TMSB15A, TNRC18, TOMM40L, TP53AIP1, TP53I11, TRAM2, TRIM21, TRIM5, TRIM8, TRIO, TRPV1, TSPAN17, TSPAN9, TSPEAR, TTYH3, TUBB4A, TUBB6, UAP1L1, UBE2H, UNC5B, UNG, URM1, USP3, VANGL2, VDAC1, VKORC1L1, WAC, WBP2, WDR91, WNK2, WNT7A, WTAP, XXYLT1, YKT6, ZBTB22, ZBTB4, ZBTB5, ZBTB7B, ZCCHC24, ZCCHC4, ZDHHC9, ZER1, ZFAND2A, ZFAND5, ZFP36L1, ZMIZ1, ZNF217, ZNF224, ZNF263, ZNF28, ZNF511, ZNF611, ZNF668, ZNF789, ZNF853, ZNRF1, ZSCAN18, ZW10

Column: mmc8.xlsx-Sheet1-Unnamed_6
Genes (541): AAK1, ABCB9, ABHD4, ABLIM1, ABRACL, ACYP1, ADAM19, ADGRF1, ADGRL1, ADISSP, ADORA1, AEN, AGBL5, AGPAT1, AHNAK, AIFM1, ALDH1B1, ALG10, ALG11, AMN, ANKRD44, ANXA2, AP1G1, APOOL, ARHGAP27, ARHGEF2, ARHGEF37, ARID5B, ARIH2, ARSG, ASPH, ASPRV1, ASPSCR1, ATAD2B, ATF7IP2, ATG14, ATL1, ATOX1, ATP11B, ATP2A3, ATP8A1, ATXN7L3, B2M, B4GALNT1, BCL9L, BEND3, BHLHA15, BLTP2, BPTF, BRWD1, BTG2, C11orf24, C11orf68, C17orf107, C1orf226, C21orf58, C22orf39, CACNB1, CAPN15, CAPN2, CAPN6, CARS1, CASK, CBFA2T2, CBX2, CBX4, CCDC32, CCDC57, CCDC88C, CCDC93, CCDC9B, CCNF, CCNL2, CD276, CD44, CDC42BPB, CDCA3, CDCA7L, CDK15, CDK2AP2, CEBPA, CEP164, CFAP36, CFAP47, CFAP54, CHCHD4, CHD2, CHMP1A, CHST10, CHST12, CHST6, CIAO2A, CIAO3, CLASP2, CLIC6, CMTM4, CNOT9, COA3, COL8A2, COPS6, CROCC, CRYL1, CSK, CSNK2A1, CSNK2A2, CTAGE1, CTNNA1, CTPS2, CYB561A3, CYP4F11, DAB2IP, DAPK3, DBNDD1, DCAF5, DCUN1D3, DDA1, DDIT4, DDX11, DDX39B, DENND11, DENND2D, DHDDS, DHX9, DLGAP4, DLX2, DNALI1, DOK6, DST, DUSP18, DUSP8, DVL3, DYM, DYNC1LI2, DYNLL1, E2F2, E2F3, EEF1A2, EEIG1, EIF4H, ELAC2, ELMOD2, ELOVL2, ELOVL7, ELP3, EML6, ENDOD1, ENSA, EPHB2, EPS8, ERFE, ERRFI1, ESRRB, EVI5L, EXTL3, FADS2, FAM110C, FANCC, FANCE, FASN, FAT1, FBXO27, FBXW7, FGF19, FGFR2, FKBP11, FN1, FOXM1, FOXRED1, GAB2, GALNT10, GATD1, GDA, GEMIN4, GGA2, GGA3, GGPS1, GHDC, GID4, GLDC, GLMP, GLRX2, GMPPB, GNPDA1, GNS, GOLIM4, GOLPH3L, GPANK1, GPN2, GPR107, GPR137, GPR153, GPR162, GPR176, GPRASP1, GREB1, GRM4, GVQW3, H3C12, H6PD, HAL, HCN2, HDAC1, HDAC3, HDAC5, HDAC8, HDGF, HEATR5B, HES6, HID1, HINT3, HLCS, HMGN1, HMGXB3, HMOX1, HMOX2, HNRNPUL1, HNRNPUL2, HOOK2, HOXA6, HOXA7, HPS5, HS6ST1, HSBP1, HTRA3, IFIT1, IFNLR1, IGFBP4, ILF3, INF2, INTS14, INTS15, IQSEC3, ITGA10, ITGA3, ITGA7, ITPKB, ITPR3, JPT2, KANK4, KAT8, KCNC2, KCNK5, KCNQ4, KDM5C, KIAA0930, KPNA5, KREMEN2, KRT19, KRT7, LAMP2, LARP6, LCP1, LGALSL, LMNA, LONP1, LPCAT3, LPIN2, LRP10, LRP3, LUC7L2, LYPD6, LYPD6B, MAGEE1, MAP3K21, MAPK4, MAPRE1, MARCHF6, MARF1, MARVELD1, MATCAP1, MAU2, MAX, MBOAT7, MDM2, MEF2D, MELTF, MERTK, METRNL, MFAP1, MFGE8, MGAT1, MICAL3, MICALL1, MICOS10, MINK1, MMP15, MNT, MOGS, MOSPD2, MRPS25, MRTO4, MSI2, MST1, MT-ATP6, MTG1, MTRR, MYC, MYCBP, MYOF, MZF1, NACC2, NBEAL2, NCKAP5L, NCS1, NDUFA11, NDUFS5, NEK11, NFATC4, NFX1, NFXL1, NGDN, NHSL3, NQO1, NRDC, NRM, NSUN7, NT5DC3, NTPCR, OSBP, P2RX4, PA2G4, PABPC1L, PABPN1, PACSIN1, PAK1IP1, PAQR4, PCNT, PCSK5, PDE4DIP, PGGHG, PGM3, PHETA1, PIN1, PITPNM3, PJA2, PKP2, PKP3, PLA2G15, PLA2G6, PLD1, PLXNB1, PMM2, POGK, POLE3, POLL, POLR1A, POLR2E, PPARGC1A, PPFIA4, PPIA, PPP1R10, PPP1R12A, PPP1R18, PRDX2, PRIMA1, PRKCI, PRMT3, PROCA1, PRORP, PRPF31, PRR5L, PRSS23, PRTG, PRX, PSAP, PSMD11, PTPA, PTPRJ, PTTG1IP, PWWP3A, PYM1, RAB35, RAB3GAP1, RAC3, RALGAPA1, RANBP1, RAPGEF3, RAPGEFL1, RBM41, RBMX, RCC2, RCL1, RCOR3, RD3, REEP1, REEP5, REPS1, RFLNB, RIC8A, RLF, RNF13, RNF149, RNF157, RNF19B, RNFT2, RPL18, RPS15A, RPS18, RPS19, RPS27A, RPS6KA2, RPS6KC1, RRP7A, RTF2, RTN3, RUFY3, S1PR3, SBK1, SCAF8, SCARF1, SCNN1A, SCRN1, SDR39U1, SEC24C, SEL1L, SEM1, SEMA3G, SEMA4G, SEPTIN8, SEPTIN9, SESN2, SFXN3, SHC2, SHMT1, SHPRH, SLC19A1, SLC25A20, SLC25A23, SLC25A25, SLC25A44, SLC26A11, SLC2A1, SLC35B4, SLC38A1, SLC44A2, SLC45A3, SLC46A3, SLC7A1, SLC7A8, SLC9A5, SLX4, SMARCB1, SMC1A, SMG9, SMIM7, SNN, SNRPD3, SNRPE, SNX22, SOX6, SPATA6L, SPECC1L, SQSTM1, SRGAP3, SRRD, STAC, STARD4, STK16, STMN3, STRIP1, SUOX, SUV39H1, SUV39H2, SYK, TAF1L, TARS1, TBC1D16, TBC1D5, TCOF1, THEM4, THEM6, THY1, TIPARP, TKFC, TMEM109, TMEM141, TMEM164, TMEM209, TMEM214, TMEM218, TMEM25, TMEM260, TMEM98, TMSB15A, TNRC18, TOMM40L, TP53AIP1, TP53I11, TRAM2, TRIM21, TRIM5, TRIM8, TRIO, TRPV1, TSPAN17, TSPAN9, TSPEAR, TTYH3, TUBB4A, TUBB6, UAP1L1, UBE2H, UNC5B, UNG, URM1, USP3, VANGL2, VDAC1, VKORC1L1, WAC, WBP2, WDR91, WNK2, WNT7A, WTAP, XXYLT1, YKT6, ZBTB22, ZBTB4, ZBTB5, ZBTB7B, ZCCHC24, ZCCHC4, ZDHHC9, ZER1, ZFAND2A, ZFAND5, ZFP36L1, ZMIZ1, ZNF217, ZNF224, ZNF263, ZNF28, ZNF511, ZNF611, ZNF668, ZNF789, ZNF853, ZNRF1, ZSCAN18, ZW10

Column: mmc8.xlsx-Sheet1-Unnamed_9; mmc8.xlsx-Sheet1-Unnamed_10
Genes (254): AAR2, ABHD2, ADAMTS12, ADAMTS15, ADCY1, ADCY9, ADO, AGPAT3, AKT2, ALPG, AMIGO1, ANKRD27, ANKRD52, AOPEP, APLP2, AR, ARRB1, ATG2A, ATM, ATP6V0A1, ATP6V1E1, ATXN7L1, BAIAP2, C21orf58, C4orf46, CACNA1I, CAD, CAPN5, CARHSP1, CBX6, CC2D1B, CD59, CELF1, CGNL1, CHAF1B, CNOT8, COG2, COL25A1, CRISPLD2, CSRNP1, CTDSP2, CTIF, CYB5D2, CYBC1, CYRIB, DHCR24, DMBX1, DNAAF9, DNAJC16, DRC9, EFCAB11, EFTUD2, EHD1, EIF4EBP2, ELP2, EPHA10, EPN3, ERRFI1, EYA3, FAF1, FAM124A, FAM53B, FARP1, FASTKD2, FBXL18, FBXO25, FBXO31, FCHSD2, FEM1A, FLNA, FLYWCH1, FNBP1, FOXN3, GALNT10, GALNT2, GDF11, GDPD5, GFOD1, GLIS3, GM2A, GMEB2, GNPTG, GOLM1, GON7, GPRC5A, H2BC15, HEG1, HIC2, HIP1, HMBOX1, HMCES, HMGB3, HOXB6, HS6ST3, IL17REL, IL1RAP, IRF5, IRS2, IST1, ITGA3, ITGB1BP1, JDP2, KAT7, KCNJ5, KIF1B, KIF3B, KLF13, KREMEN1, LBHD1, LDLR, LEMD2, LETM1, LIMD1, LMAN2L, LMNB2, LONRF3, LPIN1, LRP10, LRRC3, LRRC8A, LSS, LZTS1, MAN2B2, MCM5, MGRN1, MLEC, MME, MOB1A, MSC, MSMO1, MTMR3, MXD3, MXD4, NAA35, NAA40, NACC1, NAT10, NDRG4, NDST1, NEO1, NEU3, NFATC1, NIBAN1, NIF3L1, NOP16, NUP50, NXN, OAZ2, OGDH, OSGIN2, PACS1, PCDH1, PCDHA12, PER1, PEX10, PFDN6, PHLDB2, PIM1, PITPNA, POLE, POLR3H, PRDM15, PRR14L, PRR18, PRSS23, PSD4, PTCD3, PUM3, PVR, PXDN, PXMP4, PYCR3, R3HDM2, RALGPS1, RASGRP1, RASSF2, RBM38, RHOBTB3, RHOQ, RILPL1, RIMS3, RNMT, RPS15A, RTCA, RTCB, RUNX2, RXRA, SC5D, SCNN1A, SDCBP2, SEMA4F, SERPINE2, SETD7, SGPL1, SGPP2, SH3BP2, SH3PXD2A, SHB, SLBP, SLC16A2, SLC16A3, SLC1A5, SLC25A45, SLC29A1, SLC30A2, SLC35D1, SLC4A1AP, SLC6A16, SLC7A6OS, SMPDL3B, SPPL3, SPTB, SPTBN2, SPTLC3, ST3GAL2, STAMBP, STEAP3, STK40, STX3, SYS1, TBC1D24, TBL2, TFCP2L1, TMEM127, TMEM38A, TNFRSF14, TNRC6B, TOB2, TOM1L2, TRAF2, TRMU, TROAP, TUBB2B, TUFT1, ULK2, UPF1, USB1, USP31, USP36, USP39, VPS39, VWA1, WDR33, WIPF1, WWC1, XRCC3, YLPM1, YWHAZ, ZCCHC17, ZFAND4, ZNF185, ZNF274, ZNF333, ZNF641

Column: mmc8.xlsx-Sheet1-Unnamed_13; mmc8.xlsx-Sheet1-Unnamed_14
Genes (419): AAK1, ABCG1, ABHD10, ABR, ABRAXAS2, ACBD5, ACTR2, ACTR3, ADCY5, ADCY6, AGFG1, ALDH3A2, ANK3, ANKRD17, ANKRD9, ANXA6, AOC3, AP3M1, ARL6IP1, ASAH2B, ATAD1, ATG2B, ATOX1, ATP1A2, ATP5MC1, ATPSCKMT, ATXN3, ATXN7L1, AVPR1A, BACE1, BAIAP2L1, BCL2L13, BET1L, BICRAL, BMPR2, BMS1, BRD1, BRPF3, BRWD1, BTF3, C14orf132, C21orf91, C8orf82, CAB39, CACNA2D1, CALCB, CANX, CAPN7, CCDC146, CCDC174, CCDC186, CCNT2, CCSER1, CD226, CD2AP, CDC42EP3, CDKN2B, CENPF, CEP43, CEP57, CEP85L, CHD1, CHERP, CHML, CHRNA5, CLASP1, CLINT1, CNOT2, CNRIP1, CNTNAP1, CPD, CPEB4, CREBL2, CRKL, CRY2, CTAGE1, CTNND1, CWC27, CYBRD1, DCAF12, DCAF5, DDR2, DDX21, DDX5, DLC1, DLG1, DLGAP1, DLL4, DMRTA1, DNAJB14, DNAJC2, DNAL1, DOCK7, DORIP1, DRP2, DSG2, DSTN, DUSP16, DYNLL2, DYRK1A, EEIG2, EIF5B, EMC10, EMP1, ERGIC2, ESCO2, ESYT2, ETV1, EXOC4, EXOC5, FAM120AOS, FAM120C, FAM149B1, FAM168B, FAM171B, FAM217B, FAM89A, FANCM, FAR1, FAT4, FAXDC2, FIBIN, FNIP2, FOXJ3, FOXP2, FRK, FSBP, FXR1, FYRD1, GABPA, GATAD1, GFPT2, GLIPR1, GLS, GNAQ, GPD1L, GRWD1, GSK3B, GTF3C3, GTPBP1, H3-3B, HACE1, HAPSTR1, HDAC4, HDAC9, HERC4, HGSNAT, HNRNPK, HNRNPLL, HOXD3, HP1BP3, HPS4, HSPA5, ID3, IFT25, IGSF1, INPP4A, IP6K1, IRF2, ITGA1, ITGA2, ITPRIPL2, JADE1, JPT2, KAT2B, KBTBD2, KCND2, KCNMB4, KCTD15, KIF1B, KIT, KLC1, KLF3, KLHDC10, KLHL13, KLHL5, KMT5B, KPNA1, KPNA4, KRT80, LIN7C, LITAF, LPAR1, LRIG1, LUZP1, MAFG, MAL, MAML1, MARCHF5, MARCHF7, MCM8, MCU, MCUR1, MERTK, METAP1, MGAT4A, MIDEAS, MINDY2, MOSPD2, MPHOSPH9, MRPL35, MRPL39, MRPL58, MSANTD3, MSI2, MTCL2, MTM1, MTX3, MYCL, N4BP1, NBR1, NCAPG, NCK2, NDC1, NFATC2IP, NFIA, NFKB1, NKIRAS2, NSUN3, NUDT3, NUMB, NUP155, NWD1, ODR4, OGT, ORC4, ORC6, OSBPL1A, OTUD4, P4HA2, PAG1, PAN2, PANX1, PAPLN, PARVA, PDE3A, PEAK1, PEX11A, PGM3, PHF6, PHLDB2, PICALM, PIGM, PIK3R3, PIKFYVE, PIP4K2C, PLAGL2, PM20D2, POLR2D, POLR2F, POLR3D, POT1, PPAT, PPIE, PPM1A, PPP2R1B, PPP2R5A, PPP3CA, PPTC7, PREX2, PRKAA1, PRKCA, PSMB2, PTDSS1, QSER1, RAB11FIP2, RAB32, RAB40B, RAD23A, RAG1, RAPGEF2, RASA2, RASSF8, RBBP4, RBBP5, RBBP6, RBFOX2, RBM44, RECQL, REEP5, RETSAT, RFC1, RFNG, RHOC, RHOU, RICTOR, RNF185, RO60, ROBO2, ROCK2, RORA, RPRD2, RRAGD, RUFY2, RUNX2, RWDD1, SACM1L, SACS, SBF2, SCD, SDC2, SECISBP2L, SELENOF, SELENOI, SERTAD2, SESN3, SETD3, SETDB2, SF3B3, SGCG, SH3PXD2B, SH3YL1, SIAH2, SKP1, SLAIN2, SLC30A9, SLC35E3, SLC36A4, SLC38A1, SLC38A2, SLC39A14, SLC4A7, SLC5A3, SLIT1, SLIT2, SLMAP, SMAD4, SMAD7, SMARCC1, SMARCC2, SMG1, SNAPC3, SNX24, SOCS2, SORBS2, SORT1, SPIRE1, SREBF1, SRFBP1, SRSF3, SSX2IP, STAT3, STAT5B, STAU1, STRN4, SYDE2, SYF2, SYT7, TAF1, TAF1A, TANC2, TBC1D8, TBCK, TBL1X, TCF4, TEX261, TGFBR2, TGM2, TGS1, THAP6, THEM4, THUMPD1, TIGD2, TIGD6, TIMM8A, TIMP2, TIPE1, TMEM108, TMEM74, TNKS2, TNPO1, TOMM40, TPH1, TRIM14, TRIM33, TRMT5, TRUB1, TSLIG3A, TSLP, TSN, TTC39A, TTPA, TTPAL, TUBGCP4, UBASH3B, UBE2N, UQCR10, UTP25, VAV3, VGLL4, VPS13A, WDR36, WDR41, WNK1, XPOT, XPR1, YPEL2, YTHDC1, ZBTB6, ZC3H12C, ZC3H15, ZC3HAV1, ZDHHC18, ZDHHC2, ZFAND4, ZFP3, ZNF207, ZNF277, ZNF326, ZNF333, ZNF391, ZNF449, ZNF589, ZNF597, ZNF627, ZNF789, ZNF836, ZNF841, ZSCAN2

Column: mmc8.xlsx-Sheet1-Unnamed_17
Genes (580): ABCB8, ABL1, ACAP3, ACSF2, ACTN4, ACTR1A, ADCY1, ADH5, AFAP1L1, AIG1, AJUBA, AKAP10, AKT1, ALDH16A1, ALG2, ANAPC15, ANGPTL2, ANKRD13A, ANKS6, ANO6, ANXA5, AP1S2, AP1S3, APBA1, APP, ARCN1, ARF3, ARFGAP3, ARFIP1, ARG2, ARHGAP18, ARHGAP21, ARHGEF28, ARID3A, ARL1, ARLN, ARMH4, ASF1B, ASRGL1, ATAD5, ATF3, ATG13, ATP5IF1, ATP6V0D1, ATXN7L3B, AUP1, B4GALT5, BACH2, BASP1, BCL2L15, BCL7A, BDNF, BEND6, BEST1, BIRC5, BNIP3L, BOD1, BOK, BRI3BP, BTBD2, BTF3L4, BTN2A1, BUD31, C5orf15, C5orf63, CABIN1, CACFD1, CACNA1D, CALCOCO1, CAPS2, CASP2, CBX2, CCDC117, CCDC127, CCDC149, CCDC30, CCDC32, CCDC90B, CCNB1, CCNJL, CCNL1, CD59, CDC25A, CDC42EP1, CDKAL1, CDKN1A, CELSR2, CENPI, CEP104, CEP15, CEP20, CEP68, CFAP44, CHDH, CHTOP, CILP, CIP2A, CIPC, CISH, CKAP4, CLCN6, CLIP2, CLN6, CLSPN, CNP, COL4A1, COL4A2, COL4A3, COLGALT1, COPS9, COQ9, COX16, CPSF4, CREB3, CROT, CRTC1, CSGALNACT2, CTSZ, CUEDC1, CYB561A3, CYB5R3, CYTH1, DCAF10, DDIAS, DDR1, DDX47, DDX51, DENND1A, DENND5A, DGKQ, DIS3L2, DLG5, DLX2, DNAJB2, DNAJC2, DNAJC22, DNAJC6, DNHD1, DNM3, DPYSL2, DSEL, DTNA, DUSP15, DYRK3, EBLN2, EBP, EFR3B, EGFR, EIF1, EIF3L, EIF3M, ELP6, ENSA, EOGT, EPB41L4B, EPG5, EPHA3, EPHA5, ERCC2, ERG28, ERRFI1, ERV3-1, ESR1, ETS1, EXOC2, EXOC6, EXOSC2, EXT1, FAM20A, FAM43A, FANCI, FARSB, FASTKD5, FCF1, FHL2, FICD, FIRRM, FKBP1A, FLVCR2, FMN1, FN3KRP, FNDC3B, FOXRED2, FRMD4A, GALK1, GALNT11, GALNT12, GAREM1, GBE1, GCNT3, GEMIN4, GEMIN6, GFI1, GFPT1, GIGYF1, GLRX, GNB4, GNE, GOLGA3, GOSR2, GPBP1, GPC1, GPI, GPR85, GSDMB, GSDME, GTF3C6, GUCD1, H4C16, HBS1L, HECTD1, HES2, HMGA2, HMX3, HSBP1, HSPB1, HSPBAP1, ICAM1, IDH1, IER5, IFRD1, IFT172, IFT20, IGF2BP2, IGF2R, INCENP, INHBE, INTS5, IPO11, IRGQ, ITGA4, ITGB1, ITPKC, JADE1, JMJD1C, KATNAL1, KCTD2, KHNYN, KIF3C, KLC1, KLF11, KLF12, KLHDC4, KLHDC7B, KLHL5, KLLN, KPNA2, KRABD4, KSR1, LIMD2, LIPA, LRAT, LRRC41, LRRC59, LRRN4CL, LTBR, LYPLA2, MALSU1, MAMDC4, MAP2K2, MAP3K11, MAP3K7, MAP3K9, MAPK8, MAPK9, MAPRE2, MBD3, MBNL1, MCAT, MCPH1, MDM4, MECOM, MEGF6, MFAP2, MFN2, MIER1, MINPP1, MIS12, MKI67, MKNK1, MMACHC, MOAP1, MORC3, MOSPD2, MRO, MRPL42, MRPL51, MRPS25, MSH2, MSN, MTHFD1, MTPAP, MTSS1, MXD1, MYDGF, MYL9, MYO1D, MZT2A, NAB1, NARF, NDUFAF4, NEBL, NECAP1, NEDD9, NEK11, NEU3, NFKBID, NHS, NIT2, NLK, NOL6, NOP53, NOS1AP, NR4A1, NRGN, NSD3, NUP188, NUP62CL, NYNRIN, OGFOD3, OGG1, OMA1, ORAI2, OSBPL10, OSBPL3, OSER1, OTUD4, PCDHB13, PCGF3, PCLAF, PDE6D, PDIA3, PEAR1, PFAS, PFKFB2, PGAM1, PGCKA1, PGLS, PGP, PGRMC1, PHB1, PHF11, PHF3, PHLDB1, PHLDB3, PIGO, PIK3R1, PIN4, PIP4K2A, PITHD1, PLA2G4A, PLEKHA5, PLEKHB1, PLEKHH2, PLEKHJ1, PLEKHM2, PLPP5, PMS1, PNPLA8, POFUT1, POFUT2, POLR2G, POLR3B, POM121, PPFIBP1, PPIF, PPM1E, PPM1K, PPM1M, PPP1CA, PPP1R3B, PPP2R1A, PPP4R3A, PRADC1, PRKCH, PRMT2IP, PROM1, PROM2, PRR12, PRR29, PRXL2B, PSMA4, PSMB5, PTGES3, PTPN11, PTPN14, PTPN21, PTPN3, PVR, PYCR1, PYGO2, PYM1, QRSL1, RAB2A, RAB36, RABL3, RABL6, RACGAP1, RAI14, RANGAP1, RBM18, RBM22, RBP1, RBSN, RCAN1, RFX2, RGS16, RHEB, RHOBTB2, RNF157, RNF187, RNF207, RNF216, RNF26, RNF34, RNF43, RPGRIP1L, RPS12, RPS14, RPS20, RPS23, RPS6, RREB1, RTL8A, RUNX1T1, RUNX3, RUSC1, RXRB, S1PR5, SACK1E, SAMHD1, SCAMP5, SCARA3, SCLY, SDHC, SEC24B, SEC31A, SF3B1, SFXN2, SFXN5, SH3BGRL3, SH3BP4, SIN3B, SIRAL2, SLC25A37, SLC27A4, SLC35B2, SLC37A4, SLC48A1, SLC4A10, SLC52A3, SLC5A6, SLC66A2, SLC6A9, SLITRK5, SMARCD2, SMCR8, SMPD4, SNRPD1, SNX18, SOX9, SP3, SPA17, SPAG1, SPG7, SPIRE2, SPRYD3, SREBF2, SRPRB, SRSF1, SRSF9, SSH3, STAT5A, STK3, STK40, SUFU, SUMF2, SUPT16H, SUSD4, SYNE3, SYS1, TADA2B, TAGLN, TAGLN2, TATDN2, TCF12, TCTA, TCTN2, TCTN3, TENT2, TEX9, TIMM13, TIMM21, TKT, TLCD2, TLR5, TMEM107, TMEM108, TMEM123, TMEM14A, TMEM80, TMPRSS2, TNS3, TOMM20, TPCN2, TPD52, TPD52L1, TPM3, TRIM16, TRIM28, TRIM37, TRIM4, TRIM65, TRIM68, TRIOBP, TRIP10, TROAP, TSC22D1, TTC39A, TTLL1, TUBB6, TULP3, TXLNG, TXNDC15, UBE2E1, UBE2O, UBFD1, UBOX5, UGT8, USB1, USP49, UTP6, VASH2, VPS33A, VPS50, VWA7, WARS1, WBP1L, WDR13, WDR45B, WNK3, WNT5B, WNT9A, WTAP, XPO5, YPEL5, YWHAB, ZCCHC7, ZDBF2, ZFAND1, ZFR, ZFYVE9, ZMYND8, ZNF146, ZNF157, ZNF263, ZNF317, ZNF346, ZNF404, ZNF423, ZNF43, ZNF431, ZNF473, ZNF551, ZNF561, ZNF571, ZNF585B, ZNF615, ZNF620, ZNF714, ZNF766, ZNF773, ZNF786, ZNF813, ZNF844, ZNF878, ZSCAN2, ZSCAN30, ZSCAN9, ZZEF1

Column: mmc8.xlsx-Sheet1-Unnamed_18
Genes (580): ABCB8, ABL1, ACAP3, ACSF2, ACTN4, ACTR1A, ADCY1, ADH5, AFAP1L1, AIG1, AJUBA, AKAP10, AKT1, ALDH16A1, ALG2, ANAPC15, ANGPTL2, ANKRD13A, ANKS6, ANO6, ANXA5, AP1S2, AP1S3, APBA1, APP, ARCN1, ARF3, ARFGAP3, ARFIP1, ARG2, ARHGAP18, ARHGAP21, ARHGEF28, ARID3A, ARL1, ARLN, ARMH4, ASF1B, ASRGL1, ATAD5, ATF3, ATG13, ATP5IF1, ATP6V0D1, ATXN7L3B, AUP1, B4GALT5, BACH2, BASP1, BCL2L15, BCL7A, BDNF, BEND6, BEST1, BIRC5, BNIP3L, BOD1, BOK, BRI3BP, BTBD2, BTF3L4, BTN2A1, BUD31, C5orf15, C5orf63, CABIN1, CACFD1, CACNA1D, CALCOCO1, CAPS2, CASP2, CBX2, CCDC117, CCDC127, CCDC149, CCDC30, CCDC32, CCDC90B, CCNB1, CCNJL, CCNL1, CD59, CDC25A, CDC42EP1, CDKAL1, CDKN1A, CELSR2, CENPI, CEP104, CEP15, CEP20, CEP68, CFAP44, CHDH, CHTOP, CILP, CIP2A, CIPC, CISH, CKAP4, CLCN6, CLIP2, CLN6, CLSPN, CNP, COL4A1, COL4A2, COL4A3, COLGALT1, COPS9, COQ9, COX16, CPSF4, CREB3, CROT, CRTC1, CSGALNACT2, CTSZ, CUEDC1, CYB561A3, CYB5R3, CYTH1, DCAF10, DDIAS, DDR1, DDX47, DDX51, DENND1A, DENND5A, DGKQ, DIS3L2, DLG5, DLX2, DNAJB2, DNAJC2, DNAJC22, DNAJC6, DNHD1, DNM3, DPYSL2, DSEL, DTNA, DUSP15, DYRK3, EBLN2, EBP, EFR3B, EGFR, EIF1, EIF3L, EIF3M, ELP6, ENSA, EOGT, EPB41L4B, EPG5, EPHA3, EPHA5, ERCC2, ERG28, ERRFI1, ERV3-1, ESR1, ETS1, EXOC2, EXOC6, EXOSC2, EXT1, FAM20A, FAM43A, FANCI, FARSB, FASTKD5, FCF1, FHL2, FICD, FIRRM, FKBP1A, FLVCR2, FMN1, FN3KRP, FNDC3B, FOXRED2, FRMD4A, GALK1, GALNT11, GALNT12, GAREM1, GBE1, GCNT3, GEMIN4, GEMIN6, GFI1, GFPT1, GIGYF1, GLRX, GNB4, GNE, GOLGA3, GOSR2, GPBP1, GPC1, GPI, GPR85, GSDMB, GSDME, GTF3C6, GUCD1, HBS1L, HECTD1, HES2, HMGA2, HMX3, HSBP1, HSPB1, HSPBAP1, ICAM1, IDH1, IER5, IFRD1, IFT172, IFT20, IGF2BP2, IGF2R, INCENP, INHBE, INTS5, IPO11, IRGQ, ITGA4, ITGB1, ITPKC, JADE1, JMJD1C, KATNAL1, KCTD2, KHNYN, KIF3C, KLC1, KLF11, KLF12, KLHDC4, KLHDC7B, KLHL5, KLLN, KPNA2, KRABD4, KSR1, LIMD2, LIPA, LRAT, LRRC41, LRRC59, LRRN4CL, LTBR, LYPLA2, MALSU1, MAMDC4, MAP2K2, MAP3K11, MAP3K7, MAP3K9, MAPK8, MAPK9, MAPRE2, MBD3, MBNL1, MCAT, MCPH1, MDM4, MECOM, MEGF6, MFAP2, MFN2, MIER1, MINPP1, MIS12, MKI67, MKNK1, MMACHC, MOAP1, MORC3, MOSPD2, MRO, MRPL42, MRPL51, MRPS25, MSH2, MSN, MTHFD1, MTPAP, MTSS1, MXD1, MYDGF, MYL9, MYO1D, MZT2A, NAB1, NARF, NDUFAF4, NEBL, NECAP1, NEDD9, NEK11, NEU3, NFKBID, NHS, NIT2, NLK, NOL6, NOMO2, NOP53, NOS1AP, NR4A1, NRGN, NSD3, NUP188, NUP62CL, NYNRIN, OGFOD3, OGG1, OMA1, ORAI2, OSBPL10, OSBPL3, OSER1, OTUD4, PCDHB13, PCGF3, PCLAF, PDE6D, PDIA3, PEAR1, PFAS, PFKFB2, PGAM1, PGCKA1, PGLS, PGP, PGRMC1, PHB1, PHF11, PHF3, PHLDB1, PHLDB3, PIGO, PIK3R1, PIN4, PIP4K2A, PITHD1, PLA2G4A, PLEKHA5, PLEKHB1, PLEKHH2, PLEKHJ1, PLEKHM2, PLPP5, PMS1, PNPLA8, POFUT1, POFUT2, POLR2G, POLR3B, POM121, PPFIBP1, PPIF, PPM1E, PPM1K, PPM1M, PPP1CA, PPP1R3B, PPP2R1A, PPP4R3A, PRADC1, PRKCH, PRMT2IP, PROM1, PROM2, PRR12, PRR29, PRXL2B, PSMA4, PSMB5, PTGES3, PTPN11, PTPN14, PTPN21, PTPN3, PVR, PYCR1, PYGO2, PYM1, QRSL1, RAB2A, RAB36, RABL3, RABL6, RACGAP1, RAI14, RANGAP1, RBM18, RBM22, RBP1, RBSN, RCAN1, RFX2, RGS16, RHEB, RHOBTB2, RNF157, RNF187, RNF207, RNF216, RNF26, RNF34, RNF43, RPGRIP1L, RPS12, RPS14, RPS20, RPS23, RPS6, RREB1, RTL8A, RUNX1T1, RUNX3, RUSC1, RXRB, S1PR5, SACK1E, SAMHD1, SCAMP5, SCARA3, SCLY, SDHC, SEC24B, SEC31A, SF3B1, SFXN2, SFXN5, SH3BGRL3, SH3BP4, SIN3B, SIRAL2, SLC25A37, SLC27A4, SLC35B2, SLC37A4, SLC48A1, SLC4A10, SLC52A3, SLC5A6, SLC66A2, SLC6A9, SLITRK5, SMARCD2, SMCR8, SMPD4, SNRPD1, SNX18, SOX9, SP3, SPA17, SPAG1, SPG7, SPIRE2, SPRYD3, SREBF2, SRPRB, SRSF1, SRSF9, SSH3, STAT5A, STK3, STK40, SUFU, SUMF2, SUPT16H, SUSD4, SYNE3, SYS1, TADA2B, TAGLN, TAGLN2, TATDN2, TCF12, TCTA, TCTN2, TCTN3, TENT2, TEX9, TIMM13, TIMM21, TKT, TLCD2, TLR5, TMEM107, TMEM108, TMEM123, TMEM14A, TMEM80, TMPRSS2, TNS3, TOMM20, TPCN2, TPD52, TPD52L1, TPM3, TRIM16, TRIM28, TRIM37, TRIM4, TRIM65, TRIM68, TRIOBP, TRIP10, TROAP, TSC22D1, TTC39A, TTLL1, TUBB6, TULP3, TXLNG, TXNDC15, UBE2E1, UBE2O, UBFD1, UBOX5, UGT8, USB1, USP49, UTP6, VASH2, VPS33A, VPS50, VWA7, WARS1, WBP1L, WDR13, WDR45B, WNK3, WNT5B, WNT9A, WTAP, XPO5, YPEL5, YWHAB, ZCCHC7, ZDBF2, ZFAND1, ZFR, ZFYVE9, ZMYND8, ZNF146, ZNF157, ZNF263, ZNF317, ZNF346, ZNF404, ZNF423, ZNF43, ZNF431, ZNF473, ZNF551, ZNF561, ZNF571, ZNF585B, ZNF615, ZNF620, ZNF714, ZNF766, ZNF773, ZNF786, ZNF813, ZNF844, ZNF878, ZSCAN2, ZSCAN30, ZSCAN9, ZZEF1
